Paper: PMC5349946
Source: Rummagene, which extracts columns of genes from supplementary tables. Genes are given as human symbols even where the study used another organism, and not in the table's order.

Column: oncotarget-07-86695-s002.docx-0-Gene_Symbol
Caption: genes was highly correlated with the expression of ZG16 (r>0.8 using Pearson correlation analysis) (**Supplementary Table S1**)
Genes (54): ABCG2, ADTRP, AHCYL2, AKR1B10, AQP8, ATP5F1A, BCAS1, BEST2, BGN, BTNL3, CA1, CA2, CA4, CA7, CCDC68, CD177, CEACAM7, CLCA1, CLCA4, CLDN8, CPM, DHRS9, EDN3, FCGBP, GUCA2A, GUCA2B, HIGD1A, IL6R, ITM2C, KLF4, MALL, MS4A12, MUC2, MUC4, NR3C2, PADI2, PDE9A, PHLPP2, SCNN1B, SELENBP1, SGK1, SLC26A2, SLC4A4, SLCO2A1, SMPDL3A, SPIB, SPINK5, SPP1, SULT1B1, TIMP1, TSPAN7, UGP2, VAPA, VEGFA
